Source: Rummagene, which extracts columns of genes from supplementary tables. Genes are given as human symbols even where the study used another organism, and not in the table's order.

Genes (7): ADH1B ATXN10 GOLM2 HLA-DRB1 KPNA5 PARN RPN2
Column: 12876_2025_Article_3722.nxml-Table_2-Gene_name

Genes (10): ADAMTS13 AFF4 BIRC6 EHHADH LRBA MYO10 ORM2 PTPRM SHOC1 SLC1A1
Column: 12876_2025_Article_3722.nxml-Table_3-Gene_name

Paper: PMC11899672
